Source: Rummagene, which extracts columns of genes from supplementary tables. Genes are given as human symbols even where the study used another organism, and not in the table's order.

Genes (9): CLDN1, GAPDH, OCLN, SLC26A3, SLC2A2, SLC5A1, SLC9A1, SLC9A3, TJP1
Column: v1.xml-Table_3-Gene

Paper: PMC13808426
